Paper: PMC5779900
Source: Rummagene, which extracts columns of genes from supplementary tables. Genes are given as human symbols even where the study used another organism, and not in the table's order.

Column: mmr-16-06-8146.nxml--Gene_ID
Caption: These hub genes were GAPDH, MYC, CDK1, ACTB, APP, PRKACB, MAKP11, ACACB, HSPA4, CAT (**Table III**)  Degree of top 10 genesGAPDHMYCCDK1ACTBAPPPRKACBMAKP11ACACBHSPA4CAT
Genes (9): HSPA4 PRKACB GAPDH CDK1 MYC APP ACTB CAT ACACB
